Source: Rummagene, which extracts columns of genes from supplementary tables. Genes are given as human symbols even where the study used another organism, and not in the table's order.

Genes (12): SHISAL2A IL10 LCN2 L1CAM CHI3L1 PIGR LIMD2 RAC2 TOGARAM2 CYP1B1 MYBPC2 CCR8
Column: fgene-10-01390.nxml--Gene_symbol
Caption: were found to be the final prognostic IRGs which were used in IRGPI construction (**Table 2**)  Immune-related Gene Signature in the Prognostic ModelL1CAMCYP1B1MYBPC2LCN2FAM179A†FAM159A‡LIMD2PIGRRAC2IL10CHI3L1CCR8

Genes (942): CCL13 FXYD2 TESPA1 INPP5D IRF1 PTGFR GAB3 APOL4 LAG3 TMC8 GRAP2 CLEC2B NBPF4 TLR10 MYBPC2 CMPK2 PLA1A CHST11 RSPO3 DOCK10 DPYD FOXA1 ITGAX FLI1 MCTP1 B3GNT3 CHIT1 IFI30 VPREB3 LAT2 CSF2RB CAMK4 RGS1 GABRP CCL17 LIPG LYZ ELOVL2 NCCRP1 RTP4 RASSF2 CXCR5 TGM2 KLRC4 NKAIN1 CD14 IL15RA LILRA1 CD1C GTSF1 EPSTI1 CCL4L2 FDCSP NABP1 TRAF3IP3 CD72 GPR82 BACH2 FAM20A CYRIA MCTP2 ZBED2 XCR1 IDO1 IGFALS BANK1 CYBB ADGRG6 BTLA DCANP1 KLRD1 CADM3 LPAR5 CPVL ZNF831 KCNC2 ZC3H12D LILRA3 TRH ADGRE1 INSL3 VCAM1 RASGEF1B TNFAIP3 FABP4 FCGR1A F5 LPXN FAM78A EPHB6 CD79B LBP CTSC GRAMD2A IL34 SH2D1B NLRC3 SLC2A5 IRAG2 GFI1 REC8 CD300LF CARMIL2 GSDMC BCL11A PLCXD2 CD8B IL1B LRRC2 PTGER4 C7 RASGRP2 FMO2 C2 MMP3 RUBCNL EOMES GPD1 CARD9 PTPN7 IL2RA TIPE2 PIK3R5 CCL2 NCF1 IFI16 BIRC3 FABP7 GIMAP6 FPR2 TNFRSF8 TRPV2 GZMH CTSW PSMB9 ADAMDEC1 UTS2 EMILIN2 C3AR1 PLCL2 CCL20 PLA2G2A FMO1 DACH1 FUT7 ADGRD1 MMP7 CEACAM21 SPOCK2 BTN3A3 ARHGAP9 APOBEC3C CCR1 LRRC25 G0S2 CHRNA6 JAK3 COL6A5 CARD16 CD163 CGA P2RY12 KLHDC7B TNNT1 KCNAB2 TRIM22 HCK PI16 MARCO ANKRD44 NPY1R ZAP70 IL4I1 C16orf54 SOCS1 LRRK2 PROM1 CLIC2 FYB1 APOL3 LIMD2 IFI27 GIMAP4 KLRF1 IL10 CLEC4C CASP5 HP SAA2 CXCL2 JSRP1 CP TRARG1 TMPRSS6 CD247 RCSD1 COL4A4 EEF1A2 PPP1R14C TXK CR2 CD5 SLC12A3 IL12RB1 TOGARAM2 SPN STAT4 SNX20 RUFY4 UBD CD38 IFIT2 KIF19 GPR65 SERPINA5 PTAFR PCOLCE2 SH2D2A C1QC MX2 CD209 ENPP2 TOX RGL4 MYO7A TRAF1 LAIR2 FCRLA CCL3 CD274 CR1L PTGDS EN1 TPSG1 GLT1D1 SAMD9L CLEC6A MAPT IFNG SHISAL2A MUC15 POU2AF1 ADA2 SLC34A2 ARHGAP25 DAPP1 MPEG1 BCL11B IL12B TNFRSF4 CLEC4D GZMM RSAD2 GALNT12 CD27 SELE SIGLEC14 CCDC141 CCDC88B SLC7A7 IPCEF1 LTA CD300C PLAC8 IL32 APBB1IP PTCRA BTK IL9R ABCC8 TTC24 STX11 LY75 KCNJ5 KIR2DL4 GZMB KIR3DL2 AGR3 SAMSN1 CD69 LILRB2 IL7R RASSF5 PADI2 ACHE SRARP CAPN6 SCIMP KCNJ3 GPR18 CD1B LONRF2 PRAM1 BLK PRF1 PIK3CD PRKCB ACAP1 THEMIS PRKCQ ITM2A MMP1 C19orf38 GLIPR2 PLA2G2D TLR7 PLB1 ACSL5 SIGLEC5 AGAP2 FCN1 NFAM1 P2RY6 TLR8 HVCN1 TCL1A CD53 BCL2L14 CD2 CYP1B1 LILRB1 RAC2 AIM2 VSIR MMP9 ST8SIA1 ITK CRTAM HTRA4 GRIA2 CD68 FCGR2B SAMD3 RIPOR2 TOX2 KCNJ11 FOLR2 DOCK11 FOXP3 IL18BP CSTA IRF8 SIT1 TMEM150B SASH3 ASB2 FERMT3 KMO FGR ADGRG3 XCL2 LIME1 UNC13D TYROBP CD52 MOXD1 CASP10 APOBEC3G IKZF1 SEPTIN1 SYNPO2L PPP2R2B LILRB5 SPIB COTL1 CALHM6 SEMA3A GIMAP2 PARP15 CACNA2D2 WIPF1 CXCR6 KCNJ15 CD80 SLC19A3 ITPRIPL1 KCNJ10 MAP4K1 THEMIS2 GZMA CXCL1 CCR5 CH25H SPI1 RNASE6 TFEC CD6 LSP1 ADTRP IFI44L PAX5 EVI2A PVRIG HEPACAM2 XIRP1 PLPPR3 PVALB C1S DOK7 GBP5 HAAO SAA1 IFIT1 LEP CASS4 SPMIP5 FAS GNLY IL6 TMEM156 CORO1A TLR1 SEL1L3 CLSTN2 PRDM8 CCDC69 VSIG4 LONRF3 ABCB1 OAS2 PTPRO MYO1G SELPLG CCL18 FCRL2 SELP CD40 CLEC10A IL22RA2 ARHGAP15 MCOLN2 PDE6G EVI2B RHOF PYHIN1 PDE3B SERPINB9 TMEM119 GPR132 CD8A TSHR MFAP4 LTF CXCR3 CLIC5 INAVA BPIFB1 CIITA FCRL1 VSTM2L ABCA6 XCL1 WAS IL16 VNN2 S100A8 ICOS STAT1 GRAMD1B CARD11 GGTA1 RAB33A PLEK SERPINA11 TIFAB PIGR AMPD1 GIMAP7 BEND4 CYTIP BATF3 CLEC4A HAMP RARRES1 PLCG2 ADGRG5 SLAMF7 CD3G C5AR1 TNFSF8 PIK3R6 OLR1 C1QA XAF1 PRDM1 RBP4 PLA2G4A CILP P2RY13 IL2RB CEACAM5 BMAL2 TSPAN32 TLR9 MS4A6A CASKIN1 CYTH4 NCF2 NR4A3 ACE2 S100A9 CLEC12A GBP2 CCR8 MLKL ACY3 NLRP1 CSF1R IL18RAP CD48 VNN1 S100A4 CCL7 CD28 TMEM176B VGLL1 ASCL1 ISG15 GPNMB TNIP3 JAML NIBAN3 TLR2 FPR1 IGF2BP2 P2RX1 PLA2G7 ADGRF1 GPR84 STC2 ACKR1 LGI2 RGS13 SIGLEC7 EGFL6 STAC CD1A CD1D GP1BA DCSTAMP HAVCR2 CASP1 TMEM71 SLAMF8 ARRDC5 ABCD2 CDHR1 WDFY4 GLYATL2 SRGN IDO2 NLRP3 ETV7 ALOX5AP CLCN4 RGS18 ZBP1 GPR141 CD3D SCARA5 PPP1R16B CST9 APOC1 ALOX5 CHRDL1 CD244 HERC5 GIMAP5 PDCD1 ABCA9 L1CAM TNFRSF1B CCR2 CHST2 NUGGC HPSE SLC26A9 LCN2 SPNS3 CHI3L1 BCL2A1 CSF2RA ERBB4 SLC38A5 SLC9A9 FPR3 CELF2 CCL5 ASGR2 HCST CCL21 CCL4 DOCK8 TIMD4 MYO1F GPR171 CCR4 BHLHE22 CTLA4 KLHL6 PARVG WNT10A FGL2 SP140 ADGRE2 APOE INSYN2A ITGB7 LILRA4 CD177 IFIT3 FCGR2C PNOC IL18 TNFSF13B NLRC5 CD83 IFI6 IFI44 TLR4 ITGAD FCRL3 SLA2 IL7 CD300A ITGB2 SAMHD1 SLCO2B1 TIGIT GBP6 LY96 PLD4 CD33 LGALS2 TLR6 PLIN1 CD70 TRAT1 CXCL9 CD36 MX1 CFP ABCA8 IGSF6 CXCL11 KLRK1 CD7 TMEM176A KCNA3 PSAT1 B2M SCML4 FGD2 LYN S100A7 MATK CTSS P2RY14 APOBEC3A APOBEC3H RASSF4 PSTPIP1 CD1E IL21R OSCAR TBC1D10C CD37 CR1 ESR1 TREML2 CNR2 CST7 RIMS4 COL4A3 PTX3 PTPN22 CIDEC LILRA6 C1R PLCB2 ICAM1 NEURL3 ZFP57 SLAMF1 SLAMF6 NKG7 GPR183 PATL2 FAM107A DOCK2 KCNN3 TNFRSF17 ZNF804A ERAP2 CD84 CXCL5 IKZF3 IGDCC3 BIN2 ITGAL P2RY10 GABRE MYT1 SYTL5 SLC1A3 STAP1 TMEM145 SLC22A3 PLXNC1 SIRPB1 NLRC4 APOL6 LAT IL1R2 MS4A4A WNK4 JAKMIP1 CCR6 GIMAP1 CCR7 HERC6 IRF4 A2ML1 DPP4 TBX21 TNFRSF13C LILRB3 SLCO5A1 SNAI3 GPR55 LCK ALDH1A1 AOAH FCER1G SERPING1 SELL PTPRCAP PLEKHG7 CD19 IL15 CD79A ART3 TARP BMPR1B COL6A6 LGALS9 AKNA SIRPB2 CXCL10 TRABD2A SFRP1 UBASH3B SIGLEC12 ABI3 NBPF6 GBP1 LILRB4 CD96 CCL11 GNGT2 SLC15A3 PILRA UBASH3A TNFRSF13B SIGLEC8 DHRS9 MFNG ZNF683 MS4A1 C1QB CD300LB ZBTB32 ABI3BP CCL23 PRG4 ARHGAP30 GIMAP8 LCP2 KBTBD8 LTB MARCHF1 FCRL5 NCR3 MMP12 NCF4 CLEC17A TACR1 SLFN12L DAPK1 FCER2 COL2A1 OASL SIRPG TAP1 RASGRF1 TAP2 TMEM52B BATF2 PIK3AP1 AKR7A3 SLC25A53 RASAL3 GPR174 LAX1 GPA33 TNFRSF9 CCL19 CLEC4E SLFN11 MEI1 APOL1 DNAJC12 SYT13 SIGLEC9 RELN TAGAP MSR1 MRC1 PIK3CG CD4 GPSM3 AQP9 LAMP3 ICAM4 MEOX1 DHRS2 VAV1 SLC8A1 SIGLEC10 RUNX3 ITGA4 HCLS1 HSD11B1 ADAM28 ADAM8 DPT KYNU CPNE5 FCGR3A IL12RB2 EBI3 C3 FASLG CMKLR1 S100B XPNPEP2 GFRA1 C11orf21 LILRA5 TMEM273 CD226 DPEP2 HK3 CLEC7A S1PR4 P2RY8 NCKAP1L LCP1 CYP2A6 ALDH1A2 CCL22 RASAL1 ZNF80 CD300LG SUCNR1 MS4A8 KLRC1 ADH1B DERL3 CCRL2 CD3E PTPRC ECEL1 LY86 NPL FCGR2A CD180 LY9 C1orf162 SH2D1A CLEC9A CPB1 CD40LG MNDA P2RX7 FCRL6 IL18R1 MILR1 SLC39A6 JCHAIN IL33 LAPTM5 KIF21B LST1 DTHD1 GAPT MUC16 KLRB1 TMIGD2 POU2F2 CFH IL2RG APOC2 CD86 WNT2 DNAJC5B POU3F1 DOK2 DOK3 GBP4 HAPLN3 LAIR1 OSM FMNL1 TNFSF14 IGF1 AIF1 IL10RA CD200R1 CXCL13 EPYC AFF3 FREM1 EDN1 ITGAM TFF3 CD74 SIGLEC1 DNASE1L3 NEURL1 GMFG PDCD1LG2 CCL8 SLA GZMK TASL FSIP1 MAL APOBEC3D ADIPOQ FCHO1 KLRG1
Column: Table_1.xlsx-Sheet1-Table_S1_991_immune-related_genes_between_high_and_low_immune_score_groups
Caption: high immune score group when compared with low immune score group (Figure 2A and **Table S1**)  Click here for additional data file

Paper: PMC6997532
